Paper: PMC11682977
Source: Rummagene, which extracts columns of genes from supplementary tables. Genes are given as human symbols even where the study used another organism, and not in the table's order.

Column: DataSheet1.docx-0-marker
Genes (13): CCR4, CD14, CD19, CD27, CD38, CD4, CD8A, CXCR3, IL7R, NCAM1, PTGDR2, SELL, SPN

Column: DataSheet1.docx-1-cytokine; DataSheet1.docx-2-cytokine; DataSheet1.docx-3-cytokine
Genes (8): IL10, IL13, IL17A, IL4, IL5, IL6, IL7, TNF
